Paper: PMC9201336
Source: Rummagene, which extracts columns of genes from supplementary tables. Genes are given as human symbols even where the study used another organism, and not in the table's order.

Column: Table_2.xlsx-corResult-m6A; Table_1.xlsx-gene-Gene
Caption: screened. Finally, the lncRNAs associated with the expression of m6A-related genes were obtained ( **Supplementary Table S2**)  Click here for additional data file
Genes (23): IGFBP1, YTHDF2, YTHDC1, WTAP, RBM15B, VIRMA, ALKBH5, YTHDC2, ZC3H13, METTL16, RBMX, RBM15, METTL3, HNRNPA2B1, HNRNPC, FMR1, YTHDF1, FTO, YTHDF3, IGFBP3, IGFBP2, METTL14, LRPPRC

Column: Table_4.xlsx-riskDiff-gene
Caption: less than 0.05 were screened, and the table of differential expression was obtained ( **Supplementary Table S4**)  Click here for additional data file
Genes (135): TREM1, SPMIP6, CCL20, CYP1B1, CHST8, NXPH1, MYBPH, MRC1, CXCL1, EVA1A, HAPLN1, GRID2, STEAP2, TFPI2, EGFR, RARRES2, PTGES, TNR, SERPINE1, LOXL4, ZNF713, CCL2, P4HA2, HPD, LILRA5, MMP1, STEAP1, RARRES1, SEZ6L, FAM20A, MGST1, DKK1, TMEM132B, SFN, LIMS2, F13A1, LILRB2, CFAP73, HSD11B1, JCHAIN, RHCE, PODNL1, FAP, LNX1, CXCL6, METTL27, IL1R2, SOX6, HGF, CSTA, SDC1, VNN2, C7orf57, ADAMTS14, UBD, TGFBI, SBSPON, RERG, CCL18, PI16, GRIA4, MMP7, HK3, LUZP2, APCDD1L, PI3, SLAMF8, CXCL13, SAA2, IGFBP6, POPDC3, MFAP4, MARCO, COL1A2, FBLN1, WDR38, ROPN1L, DOK2, VAT1L, FZD1, PDZK1IP1, FERMT1, SLC47A2, ACSBG1, IL2RA, GJB2, F2RL2, SULF1, COL8A1, DRC11, UBXN10, S100A8, S100A12, GPR17, SSC5D, COL14A1, KCNN4, SIX6, OR2I1, AQP9, GCNT1, S100A4, NCAN, BICC1, STC1, RNASE1, HES5, TIMP1, CCL7, FCGR2B, COL1A1, TIMP4, CFAP144, IBSP, ETNK2, RIBC1, OLIG2, CYGB, OLFML2B, PNMT, HLX, CFAP141, FGFR3, IL6, NNMT, PCOLCE, RGS4, S100A9, ANPEP, TNFSF4, TPBG, CLDN23, HAMP, COL6A3, CXCL5
